Paper: PMC12234759
Source: Rummagene, which extracts columns of genes from supplementary tables. Genes are given as human symbols even where the study used another organism, and not in the table's order.

Column: 42003_2025_8430_MOESM1_ESM.pdf-1-Unnamed_1
Genes (6): CCT3 FOXQ1 HDAC1 RPL8 SART3 SNRNP200

Column: 42003_2025_8430_MOESM3_ESM.xlsx-Supplement_Data_1-Gene_names
Genes (885): ABCF1 ABCF2 ACCS ACTA1 ACTB ACTG1 ADRM1 AFG2A AFP AGO2 AHCYL1 AHSA1 AIFM1 AIMP2 AKAP3 AKAP8L ALB ALDH1B1 ALYREF ANAPC4 ANKFY1 ANKZF1 ANXA2 AP2A1 AP2B1 AP2M1 AP2S1 AQR ARCN1 ARF4 ARGLU1 ARHGAP10 ARHGAP26 ASCC2 ASH2L ASPH ATP2A2 ATP5F1A ATP5F1B ATP5F1C ATP5F1D ATP5MF ATP5MK BAG2 BAG3 BAIAP2 BCLAF1 BMS1 BOP1 BRD4 BRIX1 BSG BUB3 BYSL BZW1 C11orf98 C19orf53 C1QBP C1orf35 C8orf33 CAD CALM2 CALU CANX CAPRIN1 CAPZA1 CAVIN1 CAVIN3 CBLN4 CBX1 CCDC124 CCDC137 CCDC86 CCNT1 CCT2 CCT3 CCT4 CCT5 CCT6A CCT7 CCT8 CDC16 CDC23 CDC5L CDH3 CDK9 CFAP61 CFL1 CHD3 CHERP CHMP5 CHPF CIRBP CKAP4 CKAP5 CKB CLTA CLTC CMSS1 CNTNAP4 COPA COPB1 COPS3 CORO1B CORO1C CPSF1 CPSF6 CPSF7 CPT2 CSDE1 CSNK1A1 CSNK2A1 CSNK2A2 CSNK2B CTCF CTNNA1 CTNNB1 CTNNBL1 CUL2 CYBA DAD1 DAP3 DARS1 DAZAP1 DBN1 DCAF1 DCAF8 DDB1 DDOST DDX1 DDX17 DDX18 DDX21 DDX24 DDX25 DDX28 DDX39A DDX3X DDX41 DDX42 DDX46 DDX47 DDX5 DDX50 DDX54 DDX55 DDX6 DECR1 DHCR7 DHX15 DHX30 DHX36 DHX37 DHX9 DIMT1 DKC1 DLAT DLG1 DLST DNAJA1 DNAJA2 DNAJA3 DNAJB1 DNAJB11 DNAJB14 DNAJC10 DNAJC9 DNMT1 DOK2 DPM1 DPY30 DRG1 DSG1 DYNLL2 EBNA1BP2 EDC4 EEF1A1 EEF1B2 EEF1D EEF1G EEF2 EFTUD2 EIF1AX EIF2A EIF2AK2 EIF2S1 EIF2S2 EIF2S3 EIF3A EIF3B EIF3C EIF3D EIF3E EIF3F EIF3G EIF3H EIF3I EIF3J EIF3K EIF3L EIF3M EIF4A1 EIF4B EIF4E EIF4G1 EIF5 EIF5B EIF6 ELAVL1 ELOB EMD EMG1 EPCAM EPRS1 ERH EWSR1 EXOSC10 EXOSC2 EXOSC3 EXOSC4 EXOSC5 EXOSC6 EXOSC7 EXOSC8 EZR FADS3 FAM120A FAM50A FARSA FARSB FASN FAU FBL FBXO2 FIP1L1 FLG FLG2 FLII FOXK1 FOXQ1 FTSJ3 FUS FXR1 FXR2 G3BP1 G3BP2 GAPDH GAR1 GCN1 GEMIN5 GIGYF2 GLG1 GLUD1 GNB1 GNL3 GOLGA2 GPATCH4 GRPEL1 GRSF1 GRWD1 GTF3C1 GTF3C3 GTF3C5 GTPBP4 H1-0 H1-10 H1-2 H1-4 H2AC20 H2BC21 H3-3A H4C1 HACD3 HADHA HAS1 HBA1 HBE1 HCFC1 HDAC1 HDLBP HELZ2 HFE HMGA1 HMGA2 HNRNPA0 HNRNPA1 HNRNPA2B1 HNRNPA3 HNRNPAB HNRNPC HNRNPD HNRNPDL HNRNPF HNRNPH1 HNRNPH2 HNRNPH3 HNRNPK HNRNPL HNRNPM HNRNPR HNRNPU HNRNPUL1 HNRNPUL2 HP1BP3 HRNR HSP90AA1 HSP90AB1 HSPA1A HSPA4 HSPA4L HSPA5 HSPA8 HSPA9 HSPB1 HSPD1 HSPH1 HTATSF1 HTRA4 IARS1 IFIT5 IFT172 IGF2BP2 IGF2BP3 IK ILDR1 ILF2 ILF3 IMPDH2 INTS13 IPO5 IPO7 IPO9 IRS1 ISYNA1 IVNS1ABP JMJD6 JUND JUP KARS1 KHDRBS1 KIF2A KIN KPNA2 KPNA3 KPNA4 KPNA7 KPNB1 KRI1 KRR1 LAMP1 LARP1 LARP4 LARP4B LARP7 LARS1 LDHA LDHB LGALS1 LGALS3 LGALS3BP LIMA1 LIN7C LMNA LONP1 LRPPRC LRRC59 LRRFIP2 LRRK2 LSG1 LSM14B LSM3 LSM4 LSM5 LSM6 LSM7 LSM8 LTV1 LUC7L LUC7L2 LUC7L3 LYAR MACROH2A2 MAGEB2 MAP3K4 MAP4 MAP7D1 MAPKAPK2 MATR3 MBP MCM3 MDK ME2 MEPCE METAP1 MFAP1 MLEC MOGS MOV10 MPHOSPH6 MPP7 MRGBP MRM1 MRM3 MRPL1 MRPL11 MRPL12 MRPL16 MRPL22 MRPL28 MRPL38 MRPL4 MRPL41 MRPL44 MRPL46 MRPL48 MRPL49 MRPL50 MRPS10 MRPS14 MRPS16 MRPS18B MRPS2 MRPS22 MRPS23 MRPS24 MRPS25 MRPS26 MRPS27 MRPS28 MRPS31 MRPS34 MRPS35 MRPS5 MRPS6 MRPS7 MRPS9 MSI2 MTDH MTPAP MTREX MYBBP1A MYH9 MYO1B NAA16 NAF1 NAP1L1 NARS1 NAT10 NCBP1 NHP2 NIFK NKRF NME1 NMT1 NOA1 NOB1 NOC3L NOMO2 NONO NOP10 NOP16 NOP2 NOP56 NOP58 NOP9 NOSIP NPEPPS NPM1 NPM3 NR2F2 NSUN5 NUCLEOLIN NUDT21 NXF1 OSBPL8 P3H3 P4HA1 P4HB PA2G4 PABPC1 PABPC1L PABPC4 PABPN1 PAF1 PAK1IP1 PARP1 PATJ PCBP1 PCBP2 PCMT1 PCNP PDIA6 PELP1 PES1 PHB1 PHB2 PHGDH PLBD2 PLOD1 POLDIP2 POLR1A POLR1B POLR1C POLR1E POLR1G POLRMT POP1 PPAN PPFIBP1 PPIB PPM1G PPP1CA PPP1R10 PPP2R1A PPP6C PRDX1 PRKACA PRKAR1A PRKCZ PRMT1 PRMT5 PRPF19 PRPF3 PRPF4 PRPF40A PRPF6 PRPF8 PRPS1L1 PRPS2 PRPSAP1 PRPSAP2 PRRC2A PSMA1 PSMA2 PSMA3 PSMA4 PSMA5 PSMA6 PSMA7 PSMB1 PSMB2 PSMB3 PSMB5 PSMC1 PSMC2 PSMC3 PSMC4 PSMC5 PSMC6 PSMD1 PSMD11 PSMD13 PSMD14 PSMD2 PSMD3 PSMD7 PSMD8 PSME3 PSPC1 PTBP1 PTBP2 PTCD3 PUF60 PURA PURB PUS7 PWP1 PWP2 PYM1 QARS1 RAB10 RAB11A RAB15 RAB1A RAB5C RACK1 RARS1 RBAK RBBP4 RBBP5 RBFOX2 RBM10 RBM14 RBM17 RBM25 RBM3 RBM39 RBM4 RBM42 RBMX RCC2 RCN2 RECK RFC1 RFC2 RFC4 RIC8A RIOX2 RNF2 RNH1 RO60 RPF2 RPL10 RPL10A RPL11 RPL12 RPL13 RPL13A RPL14 RPL15 RPL17 RPL18 RPL18A RPL19 RPL21 RPL22 RPL22L1 RPL23 RPL23A RPL24 RPL26L1 RPL27 RPL27A RPL28 RPL29 RPL3 RPL30 RPL31 RPL32 RPL34 RPL35 RPL35A RPL36 RPL36A RPL36AL RPL37 RPL37A RPL38 RPL39 RPL4 RPL5 RPL6 RPL7 RPL7A RPL8 RPL9 RPLP0 RPLP1 RPLP2 RPN1 RPN2 RPP30 RPP40 RPS10 RPS11 RPS12 RPS13 RPS14 RPS15 RPS15A RPS16 RPS17 RPS18 RPS19 RPS2 RPS20 RPS21 RPS23 RPS24 RPS25 RPS26 RPS27 RPS27A RPS27L RPS28 RPS29 RPS3 RPS3A RPS4X RPS5 RPS6 RPS7 RPS8 RPS9 RPSA RRBP1 RRP1 RRP12 RRP1B RRP9 RRS1 RSL1D1 RTCA RTCB RTRAF RUVBL1 RUVBL2 S100A7 S100A8 S100A9 SARS2 SART3 SBSN SCAF1 SCAF8 SCD SDC4 SEC61A1 SEPTIN4 SEPTIN7 SERBP1 SET SF1 SF3A1 SF3A3 SF3B1 SF3B2 SF3B3 SF3B4 SF3B5 SF3B6 SFPQ SKP1 SLBP SLC16A3 SLC1A5 SLC25A1 SLC25A10 SLC25A11 SLC25A3 SLC25A5 SLC25A6 SLC32A1 SLC3A2 SLC7A5 SLTM SMNDC1 SMU1 SND1 SNRNP200 SNRNP70 SNRPA SNRPA1 SNRPB SNRPB2 SNRPC SNRPD1 SNRPD2 SNRPD3 SNRPE SNRPF SNRPG SNU13 SNW1 SPATS2 SPATS2L SPTBN1 SPTY2D1 SRP14 SRP68 SRP9 SRPK1 SRPK2 SRRM1 SRRM2 SRRT SRSF1 SRSF10 SRSF11 SRSF2 SRSF3 SRSF5 SRSF6 SRSF7 SSB SSBP1 SSRP1 STARD3 STAU1 STIP1 STRAP STRBP STT3A STUB1 SURF6 SYNCRIP TARDBP TBCK TBL2 TCF25 TCP1 TECR TERF2IP TFAM TFB1M TIMM13 TIMM50 TJP1 TJP3 TLE3 TLE5 TMA16 TMOD3 TOP1 TOX4 TPM1 TPM3 TPM4 TRA2A TRA2B TRAF4 TRAP1 TRIM25 TRIM26 TRIM28 TRIM41 TRMT112 TRPT1 TSPYL2 TSR1 TTN TUBA1B TUBA1C TUBA4B TUBA8 TUBAL3 TUBB TUBB4A TUBB4B TUBB6 TVP23C TWF1 TXN U2AF1 U2AF2 U2SURP UBA52 UBAP2L UBTF UHRF1 UPF1 URI1 USO1 USP10 USP14 USP39 USP7 USP9X VAPA VCP VIRMA VPS51 WDR12 WDR3 WDR36 WDR5 WDR6 WDR82 WNK3 XPNPEP3 XPO1 XRCC5 XRCC6 XRN1 XRN2 XTBD1 YBX1 YBX3 YTHDC2 YTHDF1 YTHDF2 YTHDF3 YWHAE YWHAZ YY1 ZC3H15 ZC3H4 ZC3H8 ZC3HAV1 ZCRB1 ZFR ZNF207 ZNF572 ZNF574 ZNF592

Column: 42003_2025_8430_MOESM3_ESM.xlsx-Supplement_Data_2-OVERLAP_GENES
Genes (1514): AADACL4 AARSD1 ABCB1 ABCB11 ABCB4 ABCC1 ABCC12 ABCC4 ABCC6 ABCC8 ABCD3 ABHD12 ABHD5 ABL1 ABR ABTB2 ABTB3 ACOT7 ACOXL ACSF2 ACSL1 ACSL5 ACSL6 ACSM2B ACTN1 ACTN2 ACVR2A ACYP2 ADAMTS18 ADAMTS9 ADARB2 ADCY1 ADCY10 ADCY2 ADCY4 ADCY5 ADCY7 ADGRB3 ADGRG1 ADGRG2 ADGRG6 ADGRL3 AFAP1 AFDN AFF3 AFG2A AFG3L2 AGAP1 AGAP3 AGBL4 AGFG2 AGT AGTPBP1 AGXT AHRR AKR1D1 AKT3 ALAS1 ALCAM ALG9 ALOX5 ALPK2 AMDHD1 ANAPC1 ANGPT4 ANK1 ANK2 ANK3 ANKEF1 ANKH ANKRD11 ANKRD12 ANKRD13B ANKRD29 ANKRD30BL ANKRD33B ANKRD55 ANKS1A ANO4 ANO7 ANTXR1 ANXA2 ANXA4 AOPEP AP1S3 AP3B2 AP4S1 APCDD1 APOC3 AQP9 ARAP3 ARHGAP1 ARHGAP25 ARHGAP26 ARHGAP31 ARHGAP32 ARHGAP35 ARHGAP40 ARHGEF1 ARHGEF18 ARHGEF26 ARHGEF28 ARHGEF38 ARID1B ARID3A ARID3B ARID5A ARID5B ARL17A ARL3 ARMH1 ARSG ART1 ARVCF ASAP3 ASB1 ASB13 ASB4 ASCC1 ASIC3 ASIC4 ASPSCR1 ASS1 ASTN2 ASXL2 ATE1 ATF7 ATG7 ATN1 ATOH8 ATP10A ATP1B1 ATP2B1 ATP2B2 ATP2B4 ATP2C2 ATP6V1G3 ATP8B3 ATP9A ATXN1 ATXN10 AXIN1 AXL B3GALT1 B3GNT6 B4GALNT3 B4GALT1 BACH2 BAHCC1 BAIAP2 BANF2 BANK1 BARX2 BBOX1 BCAP31 BCAR1 BCAS1 BCAS3 BCAS4 BCAT2 BCL11A BCL2L1 BCL9 BCOR BCR BEAN1 BFSP1 BFSP2 BICDL1 BIN1 BLVRA BMERB1 BMF BMP2K BMP7 BMP8A BMPR1B BMPR2 BNC2 BOP1 BORCS5 BPIFB4 BRSK2 BTNL9 BTRC C14orf93 C1QTNF1 C1orf105 C8A CA5B CABIN1 CABLES1 CACNA1A CACNA1B CACNA1C CACNA1E CACNA1H CACNG2 CACNG7 CADM1 CADM2 CADM3 CADPS CAGE1 CAMK1D CAMK2D CAMTA1 CAPN11 CAPN2 CAPZB CARD10 CARHSP1 CARNMT1 CAST CASTOR2 CBS CBY3 CCDC102A CCDC13 CCDC148 CCDC33 CCDC57 CCDC68 CCDC93 CCL28 CCN4 CCNY CCP110 CCR7 CD109 CD226 CD9 CD99L2 CDA CDC14A CDC42EP4 CDC42SE2 CDH13 CDH18 CDH2 CDH23 CDH4 CDH8 CDHR2 CDK14 CDK19 CDK5RAP1 CDK6 CDR2 CECR2 CELF4 CELF5 CELSR1 CELSR2 CEMIP CENPT CEP112 CEP126 CERK CERS4 CES4A CFAP206 CFAP57 CFAP61 CFAP95 CFDP1 CFHR5 CGN CGNL1 CHD5 CHD6 CHL1 CHN2 CHRM3 CHST13 CHST15 CIAO2A CIB2 CIITA CIT CKAP5 CLASP2 CLCNKB CLDN11 CLEC16A CLEC4F CLHC1 CLIP1 CLIP4 CLMN CLPB CLPTM1L CLU CLVS1 CMIP CNGA3 CNGB1 CNGB3 CNKSR3 CNNM2 CNNM3 CNST CNTNAP5 CNTRL COBL COBLL1 COL18A1 COL22A1 COL23A1 COL4A3 COL5A2 COL9A1 COLEC11 COLEC12 COP1 CORIN CPEB3 CPLX2 CPNE8 CPPED1 CPS1 CPVL CR1 CRACDL CREB3L1 CRHR2 CRIM1 CRISPLD2 CRTAC1 CRTC1 CRYBG2 CRYGB CSGALNACT1 CSMD1 CSNK1G1 CSTPP1 CTDSPL CTSB CUEDC1 CUL3 CUL4A CUTC CUX1 CWF19L2 CXADR CXCL17 CYB5R5 CYFIP2 CYP19A1 CYP27C1 CYP2F1 CYP2S1 CYP4F8 CYTH3 DAAM1 DAAM2 DAB1 DAGLA DAPK1 DCAF5 DCAF6 DCBLD1 DCC DCDC2 DCTD DCUN1D4 DDC DDR2 DENND11 DENND1A DENND2B DENND3 DEPDC5 DGKI DHODH DHRS2 DHRSX DHX30 DIAPH1 DIAPH3 DIDO1 DIP2B DIP2C DISP2 DISP3 DIXDC1 DLC1 DLEC1 DLG5 DLGAP1 DLGAP4 DLL3 DNAAF4 DNAAF5 DNAH10 DNAH14 DNAH2 DNAH6 DNAI1 DNAJC12 DNAJC6 DNER DNM3 DNMT3L DOCK1 DOCK4 DOCK7 DOK6 DOP1B DPF3 DPH5 DPP10 DPP4 DRAM1 DRC2 DSG2 DSP DST DTX3L DYNC2I1 DYNLRB1 DYSF E4F1 EARS2 ECE1 ECHDC1 EDARADD EDIL3 EEIG2 EEPD1 EFR3A EGFLAM EGLN1 EGR4 EHMT1 EIF2AK1 EIPR1 ELFN1 ELL ELMO1 ELP1 ELP3 EMID1 EML1 EML4 EMSY ENPP1 ENTPD2 EPAS1 EPB41L2 EPB41L4B EPB41L5 EPDR1 EPHX1 EPOR EPPK1 EPS15L1 EPS8 ERBB2 ERC1 ERGIC1 ERN1 ESAM ESYT2 ETFB ETS2 ETV4 ETV5 EVA1A EVA1C EVI5 EVI5L EXD3 EXOC2 EXOC6B EXT1 EYS F11R F8 FAHD1 FAM110B FAM120B FAM135B FAM153A FAM171A1 FAM194C FAM228A FAM234B FAM3B FAM53B FAM81A FANCL FANK1 FARP1 FAT1 FBLN1 FBLN7 FBXL13 FBXL15 FBXL16 FBXL19 FBXO15 FBXO46 FBXO6 FBXW10 FBXW8 FCGBP FCSK FGD4 FGD5 FGF12 FGF14 FGGY FHIT FLNB FMNL2 FN1 FN3K FNDC3B FOCAD FOXK2 FOXN3 FOXP1 FOXP4 FRAS1 FREM1 FRG2C FRMD4A FRMD6 FRY FSD1 FSD1L FSIP1 FSIP2 FSTL5 FTO FUBP3 FURIN FUT8 GAB2 GALNT12 GALNT2 GALR1 GAP43 GAPVD1 GAREM1 GAS2 GATAD2A GBE1 GCM1 GCNT2 GFOD1 GFRA1 GGTA1 GIGYF2 GLB1 GLDC GLG1 GLI1 GLT1D1 GLYATL3 GNA14 GNAL GNAO1 GNAQ GNG7 GNPAT GOT2 GPA33 GPC6 GPCPD1 GPHN GPN2 GPR157 GPR176 GPR37 GPR4 GPRC5D GPT2 GRAMD1A GRB2 GRIK4 GRK5 GRM3 GRM8 GSG1L GSN GSPT1 GSTA5 GTF2H5 GTF2IRD1 GXYLT2 H3C4 H4C15 HACL1 HCN4 HDAC1 HEATR5A HECTD4 HECW2 HEG1 HFM1 HHAT HIBCH HIC2 HIP1 HIPK3 HIVEP2 HK2 HLA-F HLF HMGXB3 HNF4A HOOK3 HOXA3 HPR HPSE2 HS1BP3 HS3ST3B1 HS6ST1 HSD17B2 HSD17B3 HSF2BP HSF5 IFFO2 IFT122 IGDCC4 IGF1R IGF2BP3 IHO1 IL15RA IL1R1 IL1R2 IL1RAP IL34 IL36R IL6R ILRUN INPP1 INPP4A INPP5A INPP5J INSR INTS7 IQGAP1 IQSEC3 IRAK2 IREB2 ISM1 ITGB5 ITGB6 ITPA ITPK1 ITPKA ITPR2 ITPR3 JAML JPH3 KALRN KANK4 KASH5 KAZN KCNAB1 KCNB1 KCNC1 KCNC3 KCNH7 KCNK17 KCNK3 KCNN3 KCNQ1 KCNQ2 KDM2A KDM2B KDM4C KIAA0513 KIF17 KIF1A KIF26B KIF2A KIF3B KIF5C KIRREL3 KLHL31 KMT2C KNG1 KREMEN1 KRT7 KTN1 L2HGDH LAIR1 LAMA4 LAMB4 LAMC1 LAMC3 LARGE1 LARS1 LAT2 LATS2 LCA5 LCMT1 LCOR LCP1 LDB3 LDLRAD4 LEPR LGR5 LHFPL2 LHPP LHX6 LIMA1 LIMD1 LIMK2 LLGL2 LMAN2L LMBRD2 LMF1 LMX1A LONRF2 LPA LPCAT2 LPIN1 LPIN2 LPO LPP LRCH1 LRIG1 LRMDA LRP5 LRRC1 LRRC2 LRRC20 LRRC27 LRRC8B LRRC8D LRRFIP2 LRRTM4 LSAMP LTB4R LTBP1 LTBP4 LURAP1L LYRM4 MACF1 MACROD2 MAD1L1 MAFK MAGI1 MAGI2 MAML2 MAML3 MAN1A1 MAN1B1 MAP3K12 MAP4K1 MAP4K4 MAPRE3 MARK4 MAST2 MB21D2 MBD5 MCF2L2 MCPH1 ME2 MED16 MED27 MEF2D MEGF11 MERTK METTL15 MFHAS1 MFSD11 MFSD2B MGARP MGAT3 MGAT5 MGAT5B MGME1 MGRN1 MIA3 MICAL3 MICALL1 MICOS10 MICU3 MIPOL1 MIX23 MLLT1 MLXIPL MMP25 MNAT1 MOB2 MOB3B MOGAT1 MORN5 MOV10L1 MPL MPP3 MR1 MROH1 MRPS27 MRPS28 MSH4 MSI2 MTBP MTCL3 MTF2 MTHFD1L MTHFD2L MTLN MTMR2 MTMR7 MTSS1 MTTP MUC2 MUC5B MUC6 MVB12B MYBPC1 MYH14 MYH9 MYO10 MYO1E MYO5C MYOM2 MYT1L NAA40 NACC2 NAGLU NAPB NAV2 NBPF1 NBPF10 NCALD NCAN NCAPG2 NCF1 NCK2 NCMAP NCOR2 NCR3LG1 NDE1 NDRG3 NDRG4 NDST1 NDUFC1 NEB NECAB2 NECTIN4 NEDD9 NEK10 NEK11 NEK2 NEO1 NEURL1 NEURL3 NEUROD1 NFATC3 NFE2L2 NFIA NFIB NFIC NFIX NHEJ1 NHERF2 NIBAN1 NID1 NINJ2 NINL NKAIN1 NMNAT3 NOMO1 NOMO2 NOMO3 NOS1AP NOVA2 NOX3 NPC1 NPHS1 NPM2 NR1I2 NRCAM NRG2 NRGN NRP2 NRXN3 NSG2 NSUN6 NTAN1 NTM NUP210 NUP88 NWD1 NWD2 NXN NXPH1 NYAP2 OBSCN OBSL1 OCA2 OGFOD3 OPRL1 OPTN OR9Q1 OSBP2 OSBPL3 OSBPL9 OSCAR OTOA OTOP1 OTP OXR1 PACS1 PALM PAM16 PAQR5 PARD3 PARD3B PARD6G PARN PARP12 PAX5 PC PCBD2 PCBP3 PCDH15 PCID2 PCIF1 PCSK5 PCSK6 PDE11A PDE3A PDE4C PDE4D PDGFA PDGFC PDGFRB PDGFRL PDHX PDK4 PDLIM3 PDLIM5 PDPK1 PDXK PDZD7 PEBP4 PEMT PEPD PER2 PEX7 PGBDF PGS1 PHACTR1 PHACTR2 PHC2 PHF21B PHLDB1 PHLPP1 PI4KB PIEZO2 PIGU PIK3AP1 PIK3R1 PIM1 PIP4K2A PIP5K1B PKIG PKP3 PLAGL1 PLB1 PLCB1 PLCB4 PLD1 PLEC PLEKHA6 PLEKHG3 PLEKHG5 PLEKHM1 PLEKHM3 PLIN5 PLOD2 PLPP3 PLPPR1 PLSCR4 PLXNA4 PLXNB2 PLXND1 POLK POLN POM121 POM121C POR PPARD PPARG PPARGC1A PPCDC PPFIA1 PPFIA3 PPFIBP1 PPHLN1 PPM1F PPP1R16B PPP2R2B PPP2R2C PPP4C PPP6R2 PPP6R3 PRDM12 PRDM16 PRELID3A PRIM2 PRKAA2 PRKAG2 PRKAR1B PRKCA PRKCE PRKCH PRKCSH PRKCZ PRKN PRLR PROCR PRORP PRRT3 PSD3 PSMA1 PSMD14 PSMF1 PSPH PTCH2 PTDSS1 PTK2B PTK7 PTPN13 PTPN14 PTPRA PTPRK PTPRM PTPRN PTPRN2 PTPRT PXT1 PYY QTGAL R3HDM2 RAB11FIP3 RAB11FIP4 RAB37 RAB3B RAB3GAP1 RAB40B RABGAP1 RABGEF1 RAD51B RAD54L2 RADIL RAF1 RALGDS RALGPS1 RALGPS2 RALY RANBP2 RANBP3 RAP1GAP RAP1GAP2 RARS2 RASGRF1 RASL12 RASSF3 RASSF6 RBFOX3 RBM20 RBM23 RBM47 RBPJL RBPMS RCL1 RCN1 RCOR1 RDH12 RELL1 RELN RERE RET RFTN2 RGL1 RGPD1 RGS12 RGS20 RHBDF2 RHEB RIMS4 RIN2 RMDN2 RMI1 RNF130 RNF144A RNF157 RNF213 RNF43 ROBO3 ROCK2 RORA RPH3AL RPL27A RPRD2 RPS19BP1 RPS6KA2 RPTOR RRAS2 RSPH10B2 RSPH4A RTBDN RUBCNL RUNX1 RUNX2 RUSC2 RXRG S100A7A SACS SAMD12 SANBR SAXO5 SBF2 SBK1 SCAND3 SCFD1 SCLY SCN3A SCN9A SCNN1A SCUBE1 SDC2 SDCBP2 SEC63 SECISBP2 SEL1L3 SELENON SELP SEMA3F SEMA4D SEMA6A SENP5 SERINC2 SERINC5 SERPINB6 SERPINF1 SETD5 SFXN5 SGCD SGCE SGIP1 SGMS1 SGSM1 SH2D3A SH3BP2 SH3BP4 SH3GL1 SH3PXD2A SH3PXD2B SH3RF3 SH3YL1 SHANK2 SHB SHISA5 SHISA7 SHOX2 SHPRH SHROOM3 SIK3 SIRAL1 SIRAL2 SIRPG SIRT5 SKI SLC12A5 SLC12A7 SLC13A3 SLC16A10 SLC16A3 SLC17A9 SLC1A2 SLC1A7 SLC20A2 SLC22A1 SLC22A11 SLC22A2 SLC22A23 SLC22A3 SLC23A2 SLC24A3 SLC24A4 SLC25A12 SLC25A13 SLC25A21 SLC25A33 SLC25A36 SLC25A37 SLC26A3 SLC27A5 SLC29A3 SLC2A14 SLC2A2 SLC38A11 SLC39A11 SLC39A14 SLC39A9 SLC41A3 SLC47A1 SLC4A10 SLC5A11 SLC5A5 SLC6A11 SLC6A12 SLC6A17 SLC6A3 SLC6A6 SLC6A9 SLC7A11 SLC7A6 SLC8A3 SLCO4A1 SLCO5A1 SLIT1 SLX4 SLX4IP SMAD3 SMCO4 SMIM11 SMIM14 SMIM20 SMOC2 SMOX SMPD3 SMYD3 SMYD4 SNAP25 SNTB1 SNTG2 SNX29 SNX6 SOBP SON SORBS1 SORBS2 SORBS3 SORL1 SORT1 SOX13 SOX6 SP6 SPAG1 SPAG4 SPATA17 SPIDR SPPL2A SPRED2 SPTBN1 SPTLC3 SRGAP2 SRGAP2B SRRM3 SRSF11 SSBP3 SSC4D SSC5D SSH2 ST18 ST3GAL2 ST6GALNAC1 ST6GALNAC2 STAG1 STARD13 STAT5A STIM1 STK10 STK16 STK24 STK3 STK32C STN1 STON2 STOX1 STX18 STX1A STX8 STXBP6 SULF2 SULT2B1 SUMF2 SUN1 SUPT3H SUPT6H SYBU SYCE1L SYN3 SYNE1 SYNE2 SYNJ2 SYT2 SYT7 SYTL3 TACC1 TACC2 TACR1 TAFA5 TARBP1 TASOR2 TBC1D14 TBC1D16 TBC1D22A TBC1D2B TBC1D3B TBC1D4 TBC1D5 TBC1D8 TBCD TBCEL TBCK TBX15 TCAIM TCEA3 TCERG1L TCF7L1 TCF7L2 TEAD1 TECR TECTA TEKT5 TEX14 TEX2 TFEB TFPI TFRC TG TGFB2 TGFBI TGM2 THADA THAP4 THRAP3 THSD4 TJP2 TLCD4 TLE3 TLL2 TLN2 TMC6 TMC7 TMEM123 TMEM131 TMEM131L TMEM143 TMEM164 TMEM170B TMEM181 TMEM184B TMEM242 TMEM45B TMEM63C TMEM79 TMPRSS3 TMPRSS9 TMX4 TNFAIP8 TNFRSF19 TNFSF8 TNIK TNRC6B TNS3 TOM1 TOPAZ1 TOR3A TP73 TPD52 TPTE TRAF3 TRAM2 TRAP1 TRAPPC9 TREM1 TRIL TRIM2 TRIM33 TRIM36 TRIM42 TRIM67 TRIM73 TRIO TRPM1 TRPV2 TRRAP TSHZ2 TSNARE1 TTBK1 TTC27 TTC28 TTC3 TTC39C TTC7A TTLL2 TTLL4 TTLL9 TTYH3 TUBGCP3 TULP4 TWIST2 TXNDC12 TXNDC16 TXNRD2 UBE2Q2 UBTD2 UCN3 UGDH UGGT1 UGT2B10 ULK4 UNC13A UNC13C UNC5A UNC5B UNC5CL UNC93A UPB1 UPP2 UQCC1 UROS USP13 USP2 USP30 USP36 USP48 USP6NL UST UTRN VAC14 VAV2 VAV3 VCAN VCF1 VDR VEZF1 VMAC VMP1 VPS13D VRK3 VSNL1 VTI1A VTI1B VWCE WAC WASHC1 WASHC2A WASHC2C WASHC3 WBP1L WDFY1 WDFY2 WDPCP WDR81 WNK2 WNT10A WNT2B WWC1 WWC3 WWOX WWP2 XIRP2 XKR6 XRCC4 XRN1 XXYLT1 XYLB YTHDC1 ZBTB20 ZBTB38 ZBTB43 ZBTB45 ZBTB7B ZBTB9 ZC3H4 ZDHHC14 ZDHHC18 ZDHHC22 ZDHHC7 ZFAND2A ZFAT ZFHX3 ZFPM1 ZFX ZGPAT ZMYND8 ZNF143 ZNF148 ZNF19 ZNF219 ZNF232 ZNF251 ZNF341 ZNF367 ZNF385B ZNF407 ZNF445 ZNF487 ZNF507 ZNF608 ZNF662 ZNF697 ZNF775 ZNF84 ZNF878 ZNRF3 ZSCAN12 ZSCAN2 ZZEF1

Column: 42003_2025_8430_MOESM3_ESM.xlsx-Supplement_Data_3-ENSEMBL; 42003_2025_8430_MOESM3_ESM.xlsx-Supplement_Data_3-SYMBOL
Genes (5): CD7 CWH43 FCGR2A PSMA6 SNX5
